Paper: PMC12622429
Gene lists read by software from the paper's tables and supplementary files (Rummagene). Names were converted to human gene symbols, whatever the organism studied; row order is not kept.

Column: ADVS-12-e10071-s001.docx-0-Target_gene
Genes (23): POGLUT1, PGAM1, PFKFB2, HK1, PFKFB4, ACTB, HK2, PKM, PFKM, ENO1, GAPDH, PFKFB3, GPI, PFKP, LDHB, SP1, PDHX, PGK1, LDHA, PDHA1, PFKFB1, PDHB, PFKL
